Paper: PMC11889779
Gene lists read by software from the paper's tables and supplementary files (Rummagene). Names were converted to human gene symbols, whatever the organism studied; row order is not kept.

Column: 12864_2025_11400_MOESM1_ESM.xls-Down-buffered_Endoderm-GeneID
Genes (123): CYP4V2, ADGRG1, SP140L, PCDHGA9, ALDH3B1, TSPAN19, USP9X, DDR2, NPIPA9, SCN4A, SORL1, IL15RA, LGI4, WNK2, GJA3, FAM47E, SYT13, TINAGL1, CEBPZ, SPON2, SLC15A2, ABCG1, SYNGAP1, CYP2J2, KLK6, CYP51A1, TFAP2C, RET, PITPNM3, NOTCH1, SP7, MDN1, TAC1, H2BC18, HPS3, NPY2R, ACSM3, PSAT1, TEX15, KIAA0825, ICAM5, RAP1GAP2, IFIT1, GREP1, BEND4, PREX2, TMEM59L, ECPAS, ARFGEF1, UBR5, GLT6D1, NUP160, SHC4, SLC17A9, H2BC12, VWDE, HCRTR1, EIF4E1B, ZNF442, TAPBPL, GRHL1, GPR37L1, SCN8A, TDRD5, FILIP1, COL1A1, NEGR1, FAM171B, ACTN3, INHBE, IFIT3, ANK1, NEB, OR52N4, DHRS11, MYOM3, MED14, CLDN20, XYLT1, SLC16A6, STC2, HMCN1, FAM217A, ARHGAP25, OLFM3, SULT4A1, PCDHA13, INHBC, G0S2, TNNT2, PLEKHH2, DDX21, ITGB4, AKNA, LRCH2, NOS1AP, KNDC1, PSMC4, STEAP2, NHS, CELF3, FGF21, PLAC1, TTC23L, LOC105379199, PRDM12, CASZ1, TRABD2A, PRUNE2, ELL3, CHP2, LAMA4, TARS1, C7orf57, ALOXE3, EPHA8, XDH, RRP12, CPT1A, CREB5, LACC1, JSRP1, PTPRH

Column: 12864_2025_11400_MOESM1_ESM.xls-Down-loaded_Endoderm-GeneID
Genes (186): DCC, HESX1, BRSK2, ABHD17B, SWSAP1, FOXM1, EMILIN1, CHRAC1, LYVE1, ROR1, TCF15, HILPDA, TIMM8B, IMP3, UQCC5, ZNF575, NDUFAF8, UBIAD1, GOLT1A, FAM216A, C9orf43, GAL3ST3, PKIA, SPACA4, SRSF1, FZD10, SPSB4, TCTA, SERPINB8, FOXP3, EEF1D, RPS6KL1, MCM7, TEX261, DBNDD1, ADM5, DNAH11, TBX10, POU3F2, AK1, NNAT, ARHGEF37, FNDC10, RSPH4A, DPYSL4, TUSC2, SCARA3, HSD17B6, GRID1, TPH1, TMEM253, CCDC87, SERP2, SNN, NCOA5, LARGE1, ZFP3, YBX1, KCND2, CD3E, PHLDA1, ARHGEF28, SLC25A18, HEY1, MFSD2B, RNF157, DUT, NR5A1, PRR19, WDR77, TM4SF1, P2RY11, ADAM12, C14orf132, ARMC6, RBM38, KLHL29, PON1, PAFAH1B3, PROM2, CD300A, CFAP157, ZNF544, NR2E3, MRM3, ZIK1, RPP25, THEM4, MTFP1, FLVCR2, SNX22, HK2, MBLAC1, ADPRHL1, ZC3H4, MRTO4, RPS12, GPBAR1, TIMM13, HYAL3, NAGPA, CHST10, NANOS1, CCN2, PWP2, PTGER4, LRRN3, KCNK10, MAF, NALF1, KIAA1549L, POC1A, PPP1R3G, KLF4, SPEF1, HNRNPAB, ADCY8, PLAAT1, DDX39A, PYCARD, CLN6, RUMY3, QRICH2, SFRP5, IMPDH1, IFRD2, RPH3A, ZIC1, CNBD2, PRMT6, ECT2L, NXPH2, ESR2, BARX1, BOLA3, CTXN1, SLC39A3, EFCAB12, ITPRIPL1, B4GALNT1, CCDC80, PRDM13, ROPN1L, PGCKA1, NEUROG3, PACRG, CHMP3, TCHH, GDF3, DLK2, PGA5, PSME3, SIX2, BNIPL, MAT2A, EDN3, NHLRC1, TACR2, CHRNB4, CDK2AP1, SFXN2, KCTD12, SMTNL2, TMEM220, PRPF19, CA3, YDJC, CNTNAP3, NOP9, SH3TC2, PRKAR1B, DGLUCY, OXGR1, TMEM119, WDR81, TOMM40, LPAR5, FTCDNL1, DISP3, C1orf21, LANCL2, HMGA1, POLR3H, TRIL, IGFLR1, ATP6V0E2

Column: 12864_2025_11400_MOESM1_ESM.xls-Up-buffered_Endoderm-GeneID
Genes (32): RTL8B, HIGD1A, BAMBI, ST6GALNAC5, SMAP2, MVB12B, MYL9, GGACT, PTGES3L, ZNF319, FRK, IDNK, TNFRSF11A, MIEN1, BPNT2, MACROH2A1, PIGX, CAMKMT, EEF1AKMT1, ANKH, NRXN3, PAQR5, SIPA1L2, FBXO15, MARCHF9, HACD1, MROH8, SPRY2, KRT18, PARVA, TMEM134, MFSD11

Column: 12864_2025_11400_MOESM1_ESM.xls-Up-loaded_Endoderm-GeneID
Genes (234): ZHX1-C8orf76, LCA5, IMPG1, GLIPR1L2, MAP1B, TUT7, LAMB3, ZNF410, MYCBPAP, PLIN1, USP51, LCORL, VLDLR, KLHL24, RASA4B, SSTR1, GRAMD1B, ADAM9, ZNF883, XG, ENDOD1, ZNF449, PIM3, U2AF1, SLC4A5, XRN1, BLTP1, ZNF382, RAB30, RNF169, LRRC4C, GADD45G, ZBTB41, DENND4A, SPMIP8, MAP9, USH2A, DCST1, CFAP46, GUCY2D, GOLGA6L9, CLCNKB, BTN3A3, GNRH1, HEATR5B, ONECUT2, FSIP2, ANKRD12, AOC3, RIGI, TMED8, ZNF704, POSTN, GLIPR1, EFL1, RBM44, SLC9A7, IFIT2, CMTM1, CASP10, ACSBG2, AMY2B, RAD52, TENM1, TFAP2E, PCDHB6, IL1A, ADAMTS6, TRAF1, SLC16A8, ENTPD5, BBC3, H1-4, ATP8A1, MXD1, PRLR, RGPD8, LIG4, PSME1, EDEM1, SPTY2D1, CLEC2A, GTF2IRD1, TTC33, DQX1, BTBD8, TBC1D32, RNF213, ODF2L, ZNF730, TTC21A, USP50, SLITRK4, ZNF843, GOLGA6L10, SLC22A5, RGPD2, CFAP77, ATOSA, CCDC62, COPB2, PDCD4, SAMD14, CASP8AP2, UBC, LMAN1, SLC5A12, STOM, SLC44A5, DDX47, POU2AF1, ULBP1, PCDH11Y, COG6, NFATC2, ZNF25, NFKB2, CELA2B, RECK, EML2, CREBRF, ANKRD18B, USP53, UQCRC2, VPS13C, VPS37D, STAG3, KMT2E, RBM11, CEP290, UFL1, SYCP2, BIRC3, POPDC1, CLEC4F, NTN5, HSPG2, PROX1, COPB1, ZNF474, DYNC2H1, ACKR5, ZNF333, WDR11, MB, NF1, TBC1D10C, ZBTB8B, PHF1, ATP11B, PRXL2B, SYT10, WDR72, SAMD8, AKAP9, POU6F2, COPA, GLDN, TTC17, CYP11A1, ZKSCAN8, SLF1, APC, LVRN, ATF3, ASB14, PGM3, ZNF322, SENP7, NRIP1, LAMA2, SLC22A15, PABPC4L, DDIT3, CDX1, FLNB, CFAP58, SLC5A4, WDR19, ISL2, TMEM135, GRAMD2A, MILR1, CLVS1, ARRDC4, ERO1B, C17orf107, PIK3CB, CHD2, COG5, NDUFV2, KCTD16, TINCR, ZBTB21, ZFYVE16, ARHGAP5, TRIP10, TMF1, SPATA31G1, DMXL2, ACRBP, CDC14A, REL, CASTOR1, SEC24B, ZDHHC21, CPNE8, GRID2IP, HYPK, PRR18, SSPN, ALOX12B, TXNIP, CD200R1, ALKAL1, ELF3, AMN1, IGSF22, POLK, TSSK3, DGKH, SPINK1, MTUS1, CPZ, STX17, ZNF337, SYT17, WDR44, RGPD5, PXK, CARF, LPP, GOLGA2, TGFB2

Column: 12864_2025_11400_MOESM2_ESM.xls-Down-buffered_Mesoderm-GeneID
Genes (48): OR13J1, PSMC4, SPHK1, NHLRC1, HTR2C, P2RX2, EEF1A2, SOST, CIMAP1D, ANGPTL4, ULBP3, TEX22, HCRTR1, TNNC2, RBFOX1, CLDN4, GJC3, CLDN3, LAMB3, DDR2, G0S2, C3, FGF21, DDIT4L, CLEC19A, RUFY4, UBE2QL1, NHLH1, COL24A1, ERN2, CRHBP, SPDEF, PRELP, FAM107A, SAMD11, ACVRL1, CRB1, BCL6, SLC30A10, FOXL2, CCNI2, UPB1, PCOLCE, LOX, ZNF296, S100A4, MAPK11, TM6SF2

Column: 12864_2025_11400_MOESM3_ESM.xls-Down-loaded_Neuroecto-GeneID
Genes (104): CPLX2, COPS9, PMM2, MRPL33, H2BC6, HBP1, MOBP, C19orf53, SPARCL1, GPER1, FAM174C, LAG3, ABHD1, CD247, RLN1, MT1F, NHP2, COX17, ROMO1, CENPX, SNRNP25, ERBB4, LRRN3, COX14, GPR75, CEND1, MYL3, ELOF1, CXCR6, S100A13, GPX1, SLC22A23, ATP8B1, FAT4, ZSWIM4, MT2A, FIS1, OST4, SLC31A2, LYG2, MRPL57, GHRL, KCNK2, H3C1, KCNA2, MRPL51, PDE4D, BHMT2, SFTPD, COA4, TIMM10, TOMM7, ATP5ME, VARS1, COL6A6, SLC24A4, ZDHHC3, POLR3H, NENF, PKHD1, MUC19, SLC6A2, UQCRQ, GTF2A2, INPP5D, SERF2, TOP3B, PZP, BFAR, COL10A1, CACNA1B, SLITRK6, ST3GAL1, PSME2, ENG, POLR2F, TMC3, ALAS2, H4C4, RAB43, C16orf54, PWP2, ZNF157, PIERCE1, PTPRB, RAD21L1, HHIP, H2AC8, H2BC13, NUTM2G, UQCC5, PROZ, H2AC13, CKMT2, UQCC3, BOLA3, SCGB3A1, RHOF, CALY, ALK, TCTA, NDUFB1, GABARAP, PKD1L3

Column: 12864_2025_11400_MOESM3_ESM.xls-Up-loaded_Neuroecto-GeneID
Genes (108): PBK, PURA, MINDY2, CD200R1, GIN1, INTS4, ZMYND12, SPMIP1, PLTP, RWDD2B, EPRS1, ENTPD1, PRELP, FRRS1, SARS1, SLC44A5, SOHLH2, ARHGEF38, SLC10A5, CTNNA2, BRCC3, IFIT5, PRDM13, MSR1, SPOCK1, WDR72, SOST, ZNF37A, ZNF385A, CCDC178, PLIN1, FRS3, ABCA12, SHE, HSPA4L, MAP9, INHBE, NBAS, PAX9, MTTP, ABR, IGFBP2, TMEM232, KLF10, BNIP3L, LCORL, GTF3C3, LIG4, ZNF138, UQCRC2, ZBTB33, ALDH2, ERMN, TPP1, NOMO3, DOCK7, SMAD9, TFAP2E, KRT222, STON1, AGMO, RAB27B, ZNF493, MED12, FOXL2, CHAC1, MSI2, RFTN2, OR52N4, ZNF569, COPG2, HSF2, CCDC152, EXOC1, DOCK11, CCT6B, ZNF829, PCYOX1, GRIN3B, AP3B1, CKAP2L, ACSM4, LAMB1, PGAP1, ENPP4, ZCWPW2, P4HA2, LYRM7, ZNF605, IFT74, ELMOD2, ANKRD31, IFT80, PSAT1, ASCL1, TSC22D3, LPAR4, KIFAP3, PTGR1, PRKCSH, ODR4, LRRC43, SPG11, ANKRD12, GLIPR1L2, CCPG1, EIF3CL, MTR

Column: 12864_2025_11400_MOESM4_ESM.xls-Polysome_recruited_Endoderm-Gene_name
Genes (357): ERRFI1, PRKAR2B, TAOK1, LRRC3, ZNF484, GPR63, ZFP36L2, ARHGAP8, SLC7A11, MLYCD, MCTP2, COG5, SAMD12, KMT2E, CREBRF, CHM, STOM, ATP8A1, SETD7, PIKFYVE, SH3BGRL2, KCNT2, ZNF730, CEP85L, SENP7, MRAP2, JMJD1C, RBM18, H2BC12, CRYBG3, PJA2, MIGA1, NFE2L2, SECISBP2L, PIK3CB, NWD2, GPSM2, NCOA7, RGS4, PARP8, FKBP14, IL18RAP, MSR1, ABI3BP, BBC3, UBE2E1, COG6, USP44, PIAS1, RLIM, AQP4, MXD1, STEAP2, BEND4, ZNF143, FIGNL2, ARHGAP5, DDIT3, IL18R1, PRLR, MFAP3L, GALNT3, ADGRG1, TUT7, USP53, INPP5F, ZNF182, FRS2, NATD1, NBEAL1, PTGFR, CRK, KDELR3, AKAP9, WDR44, CEP152, DMXL2, SLC71A1, UBN2, ASNS, EIF4E, MED12L, RNF19A, RARB, KLRD1, NTF3, SBF2, ADAMTS6, YIPF2, DGKH, ZNF280C, CCL2, ZBTB37, ZNF460, MYSM1, ZNF451, GALK2, PCDH11Y, ULBP1, CDC14A, SCN8A, ZNF146, KLHL24, RRM2B, CD37, MARCHF1, POT1, SOX14, FRMD5, RAD21L1, TGDS, IL1A, LCA5, GULP1, DMTF1, STK32A, SEC23A, GOLGA7, B3GNT2, PDE10A, B3GNT5, ZNF391, SASH1, YPEL2, NEXMIF, MCF2, RNMT, RGS2, PCDH11X, ARAP2, HYCC2, NPR3, PRRG1, CLIP4, EDA2R, ZNF438, MTNR1B, SNX30, TTBK2, MANEA, AKNA, ZNF823, N4BP2L2, RSRC2, BLTP1, BEAN1, ATF2, XDH, ZDHHC21, ARHGAP18, NUDT4B, HCFC2, RBM11, PAK3, ZKSCAN8, RPS6KC1, LYSMD3, ZNF766, ATF1, DENND4A, GID4, CPEB4, IL33R, RAPH1, STAM2, ADGRV1, ZNF670, ANKRD61, USP37, TATDN3, ARFGEF3, SNAPC1, MTUS1, CNNM1, GPCPD1, UBE2V1, HYCC1, USP45, RASGRF2, MAGEH1, TMF1, H1-3, NPAP1, BMPR2, DENND4C, TFAP2C, NPY5R, PPP1R16B, TMEM167B, PTAR1, NEGR1, TMEM135, TMEM200A, POLK, KPNA5, GRPR, RP2, CCZ1B, NR2C2, ZNF449, HELB, EMSY, NKTR, PAIP2B, MAP1LC3B2, PRKAA2, U2AF1, SELENOP, TMEM68, TMEM106B, MGST2, CYBRD1, FAT2, KCNH5, UFL1, BLTP3B, TVP23B, PIP5K1B, PNPLA8, TENM1, SLC9A7, EBF3, SLC2A12, STK38L, LCORL, SACK1H, KLHL28, TCP11L2, LRRC8C, FAM169A, INHBE, SLC25A30, ZFP1, GPATCH11, PCDH18, JPH4, ARL1, ZNF567, BNC2, CD80, TBC1D23, CHAC1, PSD3, CCDC170, XG, CCDC186, ADGRG2, BORA, FUT8, RUMY1, CFAP126, IDO1, BRAF, RAB30, BBX, DPPA2, CLK4, FBXO16, SLC25A26, GOLGA5, TCIM, PIWIL4, SPTY2D1, KMT2A, MEIOC, FBXO36, IMPG1, FBXO8, SIX4, GLIPR1, FKBP5, FAM171B, GRAMD2B, RAP1B, IRF2, LEPR, ATF3, C9orf72, FOXN2, PHC3, CLK1, CLOCK, TUBE1, NHS, BTBD8, NT5C2, FAM167A, TXNDC12, BNIP1, PPM1K, ELF3, FSD1L, ZNF627, KHDRBS2, PRSS1, RUMY2, TRAPPC6B, LARP1B, YIPF6, GCNT1, CEP290, GPR180, RIC1, SMAP1, HMGXB4, SSX2IP, ZNF90, ACOT13, CPZ, ZSCAN23, SSTR1, ADAM9, PAX6, RASSF6, UTY, GABARAPL1, SYT10, SNPH, PPP2R2B, FRRS1L, MYLIP, UFM1, CER1, GRAMD1B, CHORDC1, KCTD9, DTNA, CHD9, ZBTB41, TOX, ZNF14, TTC33, ZFP37, SNX13, KCNV2, CSRNP3, YPEL5, LHFPL5, KLRF2, ITCH, FABP3, PLAG1, CCP110, ZC3H6, RAB23, TANK, CDKL5, REL, CHIC1, STX17, THAP9, EBLN2, RICTOR, AMN1, TXNRD1, VLDLR, ZNF322

Column: 12864_2025_11400_MOESM4_ESM.xls-Polysome_depleted_Endoderm-Gene_name
Genes (380): MCM3, SLC25A34, SRRT, ARPC1A, COL17A1, PFAS, COL14A1, RABL6, QRICH2, CD177, RPL13, IKBKE, CCDC87, SLC27A5, DBNL, JTB, COL5A1, HCN1, SNX22, LRP2, FERMT3, WSB2, TSNAXIP1, COL4A1, MICAL1, RPS12, HLX, SRSF1, RRBP1, HNRNPM, SVEP1, POLR3B, RHOT2, EVPL, DENND6B, HSF4, SPTBN5, CDK11A, FAM78A, MARCKS, TNC, RELN, WASHC2A, EGFLAM, ALDH5A1, KIFC2, TUSC2, UBXN11, FRS3, SLC10A4, SEZ6, LAMB2, CGN, FGA, NCOA5, HNRNPU, WDR81, BRME1, SEZ6L, RTL5, KIF4A, PC, LAMB1, PARP1, PFDN5, PMPCA, LCMT2, FBN2, ASIC3, GPC3, DHPS, PSPN, TNFRSF25, EMILIN1, HDAC10, C1QTNF3, FAM89B, QTRT1, ANO9, C5, MMP9, TCTA, TBL3, ZNF425, UBE2D4, VIL1, EME2, DOK3, MOV10, CDKN2B, OBSL1, PANO1, TMA7, CYFIP1, NKX2-5, AP3B2, TLN1, ANKZF1, HSPA5, ANPEP, SUSD5, FJX1, OS9, ULK3, SHOX2, PRSS27, AP4M1, PJVK, ZMYND10, C6orf141, VPS33A, VCAM1, DACH1, CFAP57, GLDC, ITLN2, C3orf62, SRSF6, MCM7, EWSR1, KAT2A, GOLGA8B, CST2, STYXL2, ARMC5, SLC43A3, ARHGEF4, HEY1, STMN3, LCN15, PKM, QARS1, COL5A2, IZUMO4, RACK1, AMH, NUP188, SNRNP200, ACCS, COL2A1, SEMA5B, GAD1, POLE, RPSA, CCDC157, SLC33A1, RPLP1, LHFPL6, ZNF358, BMI1, COL16A1, KLHL17, MT2A, GPR55, EFTUD2, CENPS, GPI, MST1, VPS16, ADAM33, THBS3, BRICD5, NOP56, KRT18, ZAP70, PAMR1, MTG1, IDUA, HOXB7, PPAN, ZC3H4, MTHFD1, MARCHF2, LOC122513141, NOL12, APBB3, SGSM3, DNAJC22, WDR77, FMOD, LZTR1, MT3, SPIRE2, RPS2, GDF3, COL18A1, WDR97, CCDC78, HK2, ANXA6, GRK4, LARP7, LOC102724200, PBXIP1, SLC25A18, PLAAT1, TMEM134, ASIC4, ENO1, GREB1L, PKIG, MYL5, TMT1B, ADAMTS15, VIM, AMER3, CYSRT1, SNN, NR2F2, SERGEF, LOXL2, PCMTD2, CENPT, HNRNPH1, CLTC, HDC, APOA1, ENHO, TANGO6, TBX2, CCDC80, TPT1, CHL1, AMDHD2, CTNNA2, MYH9, NFASC, DRC11, EXOC3L2, ADHFE1, UHRF1, FREM3, TK2, EPPK1, PODN, COBL, RPS9, RAB26, ALDH16A1, CKM, WDR90, PHYHD1, IQGAP1, BMPER, FTL, GTF3C1, ATP6V0D1, ZGLP1, DPP3, KRT8, STK11IP, IRX3, RECQL4, ATP6V1E2, COL13A1, IGFBP3, P2RY11, MYBBP1A, VCP, DUSP6, SLC7A7, BRD3OS, HTRA1, SPMIP1, MCM4, CIB2, USP5, RAB40A, DNAJC30, SELENOW, PCDHB2, CHTF18, INHA, WLS, COL3A1, RHPN1, DYNC1H1, ITGB1BP2, PARD6A, DIRAS3, POP1, TAFA4, HIRA, CCN2, MKI67, PLAU, TUBB6, PAQR6, CIROP, FZD8, ZBTB7C, ADM5, GPR176, KCNK10, DBN1, C17orf114, FLNA, DDB1, PAFAH1B3, MYH10, GOLGA8A, DPP4, TBR1, NASP, CHD4, DPYSL2, HEXD, FLNC, RPLP0, ACAP3, FUS, UGGT1, TCIRG1, AP1G2, HAND1, FEM1A, TUBB4B, TNS2, CNRIP1, PITX1, FAAH, SWSAP1, EFEMP2, FBLN2, KIF19, ACLY, CNDP2, CD300A, DDX39A, MSX1, BTBD6, NOP14, MAMDC4, HOXB3, ARHGAP22, SLC1A7, PXMP2, VPS33B, ID4, SRSF2, KLHL14, SLCO2A1, LCAT, VAX1, VWF, TELO2, CCDC183, MESP1, NAT10, ITGA7, GARIN2, STEAP3, GATA3, NCAM1, BOP1, GYPC, OGDH, PRR22, C10orf143, TSC2, SMARCD3, POLR1G, MESP2, GABRE, CTXN1, SAMD11, NDUFC2, SERPINE2, CDK5RAP3, CKB, COL7A1, OSBPL7, PFKP, COL9A2, CNIH2, FNDC4, GANAB, ENO3, NOP53, LIME1

Column: 12864_2025_11400_MOESM4_ESM.xls-Polysome_depleted_Mesoderm-Gene_name
Genes (150): EPRS1, C11orf87, IGF2R, PFDN5, IQGAP2, ASPM, FREM2, NOL12, FASN, CLTC, FLNA, SLC9A3, AHNAK, BEND6, NRK, LRBA, FBN2, LRP1, GPS2, AP1G2, TLN1, THBS1, BRICD5, FLNB, GIGYF1, ADAM33, NRBP2, ADM5, GOLGA4, MRPL38, FBN1, MYOF, PLEC, TRRAP, MAP1B, PRSS53, MKI67, TPR, KIFC2, ASCC3, CDK11A, GEMIN5, DSP, MDN1, MUC19, EVPL, LCAT, DDB1, PRKDC, ITGA7, HSPG2, SNRNP200, LCN9, COL4A1, DDX60, PDCD11, PGGHG, GLIPR1L1, EME2, KLHL17, FTL, IQGAP1, CCDC17, AARSD1, ITGB1BP2, LAMB2, PARP4, TCIRG1, HEATR1, SPTAN1, ZC3H13, PRRC2C, IGSF10, SELENOW, TNS2, LGR5, GOLGA8A, NBPF14, RRBP1, RRP12, DYNC1H1, FRAS1, CGN, GCN1, UTP20, SPTBN1, EIF4A1, PPL, MICALL2, CHTF18, SPNS1, LAMB1, LAMA2, COL12A1, CDK5RAP3, AHNAK2, POLR1A, NBAS, COL6A3, DNMT1, TTC3, CCDC78, KNL1, CARS1, HES7, MAMDC4, CKAP5, CORO6, PFAS, LAMC1, UTRN, ZSWIM8, DDX47, RANBP2, OGFOD2, INTS3, MYH9, FN1, MYH10, NOP56, VCAN, GTF3C1, DYNC2H1, UBR4, LIME1, CAD, SYNE2, COL7A1, SRPK3, ATG16L2, NES, HUWE1, FLNC, ANO9, GRIN3B, EPPK1, BOD1L1, DHPS, HERC1, COL14A1, LAMA1, UGGT1, DST, FERMT3, MAT2A, TEP1, COL5A2, ECM1, SYNM, KRTCAP2

Column: 12864_2025_11400_MOESM4_ESM.xls-Polysome_recruited_Neuroecto-Gene_name
Genes (111): ARL4A, HSPE1, NAP1L4, MAGOH, ARL15, SKP1, UBE2N, DNAI7, MAD2L1, HPF1, HIGD1A, SRP14, DNAJC12, MSMO1, SMNDC1, BCAS2, CETN2, POMP, B2M, NOMO3, GABRA2, CENPQ, VTA1, GAR1, MOB4, LDHA, ANP32E, RCHY1, AP1S2, KYAT3, SNRPB2, SDHD, PTGES3, GPN3, UBLCP1, NFYB, KGD4, FAM133A, COMMD8, CALM2, GIN1, STARD4, GPATCH11, FKBP3, DYDC2, FKBP14, CETN3, SCP2, ZNF22, STMN1, LPAR5, BNIP3L, LYPLAL1, TSLIG3B, DPM1, NIP7, RND3, CLK1, C8orf76, UCHL3, UBE2V2, EIF1AY, XRCC4, COQ10B, EIF4E, SH3BGRL, CAPZA2, CCDC152, MPHOSPH6, KPNA5, NUDT15, FAM162A, COPS2, TGDS, UBR7, VBP1, BRMS1L, HMGB2, MANF, SSBP1, NXPH4, TUBB4A, GMFB, TESMIN, BRIX1, DPH6, EEF1E1, RBPJ, ARL6IP1, LOX, RIMOC1, TTC33, COMMD2, GOLT1B, STEAP1, MANEA, EMC2, RGS2, BGN, RAB8B, TMEM106B, NDUFA5, S100A10, DCTN6, HMGCLL1, ZFAND6, RAB18, ACTR6, NDUFB6, PDCD10, HMGN5
